Paper: PMC10674895
Source: Rummagene, which extracts columns of genes from supplementary tables. Genes are given as human symbols even where the study used another organism, and not in the table's order.

Column: nutrients-15-04846.nxml--Antibodies
Caption: was performed using enhanced chemiluminescence. Antibodies used in the present study are listed in **Table 2**  Antibody informationLDHBHSP90Total OXPHOSATGLUCP1CPT2LDHAβ-Tubulin
Genes (5): CPT2 LDHA LDHB PNPLA2 UCP1
